Source: Rummagene, which extracts columns of genes from supplementary tables. Genes are given as human symbols even where the study used another organism, and not in the table's order.

Genes (11): EGFR, PRKACA, IGF1, GSK3B, PPARG, NTRK1, BDNF, IL6, NGF, INS, CREB1
Column: 12888_2025_Article_7661.nxml-Table_3-Gene_symbol; 12888_2025_Article_7661.nxml-Table_4-Receptors

Paper: PMC12801447
